Paper: PMC6978416
Gene lists read by software from the paper's tables and supplementary files (Rummagene). Names were converted to human gene symbols, whatever the organism studied; row order is not kept.

Column: 41408_2020_Article_275.nxml--Mutations_detected_VAF
Genes (7): DNMT3A ASXL1 TET2 SF3B1 U2AF1 PHF6 SRSF2
